Paper: PMC8964507
Source: Rummagene, which extracts columns of genes from supplementary tables. Genes are given as human symbols even where the study used another organism, and not in the table's order.

Column: main.pdf-1-Group; main.nxml--Group; mmc1.docx-13-Group
Caption: Group details are provided in **Table 1**  The control, O3FA test and reference treatments grouping. After randomization, rats were divided into 11 groups (n = 6). Animals from each group received the respective treatment twice daily for 7 days (3 animals/group) or 14 days (3 animals/group) through nebulization. G2 to G11 received LPS once daily. The concentration and the dose volume used for nebulization for each group are given in below table:G1G2G3G4G5G6G7G8G9G10G11
Genes (7): CLIC1, WHR1, BAG6, MSH5, GPANK1, C6orf47, PRB3
